Paper: PMC8302681
Gene lists read by software from the paper's tables and supplementary files (Rummagene). Names were converted to human gene symbols, whatever the organism studied; row order is not kept.

Column: 41467_2021_24708_MOESM12_ESM.xlsx-Fig_3a-Unnamed_2
Genes (12): TGFB2 MYC BCL2L1 IQGAP1 CCNE1 AJUBA TGFBR2 DIAPH1 CCND1 CCN1 CCN2 CDC20
